Paper: PMC7957177
Source: Rummagene, which extracts columns of genes from supplementary tables. Genes are given as human symbols even where the study used another organism, and not in the table's order.

Column: CAM4-10-2063.nxml--Gene_name
Caption: staining was performed as follows. First, paraffin sections were treated twice with xylene for **1**  Primary antibody used in the studyKi67CDKN2ASYCP2KRT17NEFHCRISP3CRISP2Santa cruz ‐Sc−390914DSG1PPP1R3C(PTG)
Genes (7): CRISP2 DSG1 NEFH CDKN2A SYCP2 KRT17 CRISP3
